Source: Rummagene, which extracts columns of genes from supplementary tables. Genes are given as human symbols even where the study used another organism, and not in the table's order.

Genes (12): KITLG, F3, TGFBR1, APLNR, TLR2, GHSR, CCR3, RCAN1, FOXF1, FZD7, BDKRB2, EDNRB
Column: fimmu-10-00991.nxml--Gene_symbol
Caption: and (ii) categories are also proven to be expressed in ECs at protein level. **Table 1**  rMASP-1 significantly changes the expression of permeability related genesF3FZD7RCAN1GHSRFOXF1TLR2KITLGBDKRB2TGFBR1EDNRBAPLNRCCR3

Genes (25): CCR3, LBP, SNAI2, BDKRB2, EDNRB, MPP7, SMAD6, GHSR, PNN, STAB2, NUAK2, CAMSAP3, TGFBR1, CLDN22, P2RY12, FZD7, PRKCG, TLR2, VAV3, F3, MARVELD3, APLNR, FOXF1, KITLG, RCAN1
Column: Table_1.docx-0-Supplemental_Table_1_rMASP-1_significantly_changes_the_expression_of_permeability_related_genes_1
Caption: affect endothelial permeability, but lack experimental evidence on their permeability-related role in EC systems (**Supplemental Table 1**)  Click here for additional data file

Paper: PMC6509239
